Source: Rummagene, which extracts columns of genes from supplementary tables. Genes are given as human symbols even where the study used another organism, and not in the table's order.

Genes (162): ABCA5 ABCA9 ABCC3 ACOT2 ADORA2B AGPAT5 ALDH1B1 ALG2 AMOTL2 ANGPTL4 ANKRD13A ARRDC4 BMP6 BMPER BNIP3L BST1 C1QTNF5 C1R C1S C3 C3orf80 C5orf46 CA11 CAVIN2 CCNH CDKN1B CEBPD CEMIP CFB CHAC1 CNN3 COL16A1 COL3A1 COL4A1 COL5A2 COL8A1 CREG1 CTNNAL1 CTSF CXCL12 CYBRD1 DCP2 DDIT4 DHRS3 DMD DNAJB9 DNAJC25 DOK6 DRAM1 DYRK2 EDN1 ERRFI1 FAM13B FAT3 FBXO32 FBXO42 FCGRT FGF2 FGL2 FST FUCA1 FUT8 GABARAPL1 GLS GPNMB GPR176 GPRC5B GRAMD2B HSPA1A HSPA1B IFITM1 IFRD1 IL33 IL6 INAFM2 INHBE INSIG2 ISCA1 ITGA4 KCNJ2 KCTD20 KIF26B KLF10 KRT18 KRT7 LIMK2 LMCD1 LMOD1 MAP3K8 MB21D2 MEST MGARP MMP8 MTHFD2 MXI1 MYH10 NCOA4 NEDD9 NFIL3 NIM1K NKX3-1 NRBF2 ORMDL3 OSBPL9 OXTR PDE5A PDGFD PDGFRA PDGFRB PFKFB4 PKDCC PLIN2 PLPP1 PRSS23 PTGFR PTGIS PTGS1 RAB33A RBM12 RBM39 RFLNA RGS7BP RIOK3 RNF144B RRAD SAA1 SAA2 SAMTOR SCG2 SELENOM SERAC1 SERPINH1 SFRP4 SLC12A8 SLC39A8 SOD2 ST3GAL6 SYT15 TAGLN TCAF2 TCIM TENT5A TES TFPI THBS2 THBS3 TLR4 TMEM47 TNFRSF11B TRIM22 TSC22D3 TSPAN8 TXNIP USP54 VCAM1 VTN XG YIPF5 YPEL3 ZNF175 ZNF395 ZNF426
Column: ijbsv18p5154s2.xlsx-Table_S6-Table_S6_Up-regulated_differential_expressed_genes_from_hVSMCs_treated_with_PCK2_siRNA
Caption: Supplementary tables  Click here for additional data file

Genes (144): ABLIM3 ABTB3 ADAMTS4 ADIRF ADK AGO2 AHNAK2 AHRR AK5 ANK3 ANO3 BDKRB2 CALCRL CAVIN3 CCND1 CD44 CDC25B CENPN CEP170 CEP170B CNIH3 COL13A1 COL17A1 COL22A1 COL5A3 COPS6 CPEB1 CSF3 CSPG4 CXCL2 CXCL5 DCLK1 DGKG DIO2 DIRAS3 DMBT1 DNER DNM1 DOCK4 DPF3 DRAP1 DSEL DUSP10 DYNC1H1 EML2 EMP1 ENPP1 ERGIC1 FABP4 FARP1 FBXL2 FLOT2 FMN2 FURIN FZD8 GALNT6 GNG11 GPR161 GRB14 HAS1 HHEX HMGA1 HMGA2 HS3ST3A1 HSP90AA1 IL1B INSIG1 ITGA6 ITPRID2 ITPRIP KRT15 LGALS3 MACF1 MAP1A MAP1B MAP4K4 MMP1 MMP10 MMP16 MYO5A NAV2 NCAM1 NIBAN1 NIBAN2 NID2 NMNAT2 NQO1 NSD2 NTM ODC1 OSBP2 OSGIN2 PCDH1 PIP4P2 PITPNC1 PLA2G4A PLAU PLEKHG4 PLEKHG5 POU2F2 PSMC5 PTPRK RAB38 RAB3B RAD23A RASA1 RASA2 RGCC RGMB RGS17 RIPK2 S100A10 S100A6 SACS SEMA3A SERTM1 SGCD SH3RF3 SH3TC1 SLC20A1 SLC37A3 SLIT2 SMAP2 SPRY4 SPTBN1 SRGAP1 STEAP3 STMN1 SYT7 TBC1D19 TIPE3 TMEM156 TNFRSF19 TRHDE TRIO TRPV2 TSC22D1 TSHZ3 TSPAN14 TSPAN5 TTN VIM WWTR1 ZEB1
Column: ijbsv18p5154s2.xlsx-Table_S7-Table_S7_Down-regulated_differential_expressed_genes_from_hVSMCs_treated_with_PCK2_siRNA
Caption: Supplementary tables  Click here for additional data file

Paper: PMC9379418
